Source: Rummagene, which extracts columns of genes from supplementary tables. Genes are given as human symbols even where the study used another organism, and not in the table's order.

Genes (141): TFAP2B MAZ ETV6 GLIS3 HES7 ETV5 HEY1 ZNF148 HES1 XBP1 MYC TFDP1 KLF5 ZIC4 KLF14 ETV3 EGR1 EGR3 ARNT2 GCM1 OVOL1 THAP11 E2F6 ETS2 MAX ATF3 SP8 MLX JUNB ZBTB7B TCFL5 MNT NRF1 TFE3 SP1 ZBTB7C TFEB ETS1 RFX4 GCM2 E2F4 ZNF460 FLI1 RFX7 RFX5 MSANTD3 VEZF1 SP2 KLF10 MLXIPL E2F1 PLAGL2 PAX1 KLF3 ZNF263 ZBTB33 ELF5 CREB3L4 KLF11 PLAG1 KLF15 CREB3 CREM MITF TFAP2C IRF6 ERG E2F3 KLF17 KLF13 PAX9 FEV ZIC3 BHLHE41 ZBTB14 E2F8 GLI3 ZNF682 ZNF143 HEY2 E2F2 RFX3 MZF1 INSM1 GLIS2 HES2 ATF6 CENPB ELK3 HINFP E2F7 SPDEF TFEC SREBF2 ELK4 CREB3L1 ETV2 PAX5 MYCN ZIC1 ELF2 YY1 ELK1 OVOL2 NFYB SP9 JDP2 RREB1 KLF16 CTCFL HIF1A SP4 GLIS1 ZBED1 EGR4 ELF4 KLF2 BHLHE40 NFYA GLI2 ZBTB7A KLF9 NFYC TFAP2A TFAP2E EGR2 SP3 ATF7 ZFP42 YY2 ZNF740 RFX2 ZIC5 NR2C2 SOHLH2 ZFP57 ERF HES5 KLF4 KLF6 ZKSCAN5
Column: 41467_2024_52335_MOESM8_ESM.xlsx-Supplementary_Figure_16c-motif_name

Genes (15): ZIC1 GLI3 HES5 NEUROD1 GLI2 HES1 ZIC5 TFCP2 GLIS3 RXRG ELF2 THRB INSM1 JUNB E2F8
Column: 41467_2024_52335_MOESM8_ESM.xlsx-Supplementary_Figure_17a-gene

Genes (20): KDM5B SRSF10 HNRNPU SRSF1 PTBP2 SNRNP200 SRSF7 AKAP8L HNRNPA2B1 CELF1 PCBP2 PTBP1 HNRNPA1 RBM39 SRSF9 TRA2B FUS SRSF3 HNRNPM RBFOX2
Column: 41467_2024_52335_MOESM8_ESM.xlsx-Supplementary_Figure_17e-gene

Paper: PMC11399327 (part 3 of 3)
